Paper: PMC8301309
Source: Rummagene, which extracts columns of genes from supplementary tables. Genes are given as human symbols even where the study used another organism, and not in the table's order.

Column: biomedicines-09-00834.nxml--Gene_ID
Caption: Spain. The details regarding the genes and the number of assays are summarized in **Table 1**  Genes IDs and corresponding assay numbers of transcripts analyzed by real-time RT-PCRACANCOL10A1COL1A1COL2A1GAPDHHIF1AMMP1MMP13MMP2RUNX1SOX5SOX6SOX9VEGFA
Genes (14): GAPDH, SOX9, HIF1A, RUNX1, MMP2, COL10A1, MMP1, COL2A1, MMP13, VEGFA, SOX5, COL1A1, ACAN, SOX6
